Paper: PMC5285474 (part 1 of 2)
Gene lists read by software from the paper's tables and supplementary files (Rummagene). Names were converted to human gene symbols, whatever the organism studied; row order is not kept.

Column: NIHMS831183-supplement-4.xlsx-G401-SMARCC1_IP-Unnamed_1
Caption: in significantly more peptides corresponding to SWI/SNF subunits (Fig. 2c, Supplementary Fig 2f and **Supplementary Table 3**)
Genes (360): KPNB1, ACTN4, ACTL6A, KCTD1, PRPH, IGLL5, PMPCB, TUBB3, PLOD1, SMARCC1, RPL14, CCT3, HNRNPCL3, ATP5F1B, COL11A2, UQCRC1, COL2A1, CFL1, RPL31, XRCC5, TUBB2A, EIF4A3, DES, FLOT2, EFTUD2, STOML2, SNRPE, ATP5F1C, FLNB, GEMIN5, SYNM, CYB5R3, DDX21, VDAC2, DLD, TUBA1A, MYH9, HSPB1, DDOST, SMARCC2, HSP90AA1, LMNA, ALPP, HNRNPA1L2, SF3B2, SSBP3, HSPA8, RPL18, SFXN1, H1-2, SLC25A12, NUMA1, SLC25A5, DDX3Y, LDHB, RPL29, PDE2A, CENPV, ATAD3B, LHX2, CEP85, RAI14, SSBP2, VIM, LRRC37A2, DNMT1, SF3B3, RPLP0, TMOD2, GPRC5A, COL11A1, COLGALT1, ATP5F1A, SSB, PDIA3, LGALS3, EIF5B, GSN, VDAC1, MAP3K19, RACK1, SFPQ, CGNL1, SDHA, RPL7, MTDH, HNRNPH1, ELAVL1, LRPPRC, SERBP1, KCTD15, PHB1, CCT8, PGS1, P3H2, GNB1, CNTLN, RPS2, ACTR3, HNRNPK, BRD9, GDI2, SERPINH1, TJP1, TUBB1, TPM2, HADHB, RPL17, TARDBP, CCDC33, PSPC1, PHB2, ACTN1, LDB1, HNRNPDL, EIF5, PTBP1, CCT5, RPS8, CARD11, SND1, SSBP4, FLOT1, POU3F1, SRSF3, RPL12, N4BP2L2, NUCLEOLIN, PARP1, ERLIN1, EIF4A1, CORO1C, COL5A2, UBA52, GNAI2, RPL19, TPM1, MYL6, RBMX, BAG2, RPL11, SF3B1, SNRPF, EEF2, RANBP2, ANXA2, MYO18A, VASP, ARID2, HNRNPUL1, CEP72, BEND7, COL1A1, CNTROB, HNRNPAB, BST2, BCHE, NONO, CAPZA2, INA, RPL10A, MME, AIFM1, SF3A2, GJA1, HNRNPA2B1, ILF2, DDX39B, SYNCRIP, EZR, RPL27, SLC25A4, GOLGA4, BICRA, ACTA2, EPRS1, TCP1, HSPA2, LYN, VCP, HSP90B1, KPNA2, CDC5L, NPM1, YWHAQ, HNRNPC, ARPC4, CCT4, GJC1, ATAD3A, PCBP1, VCL, HSPA5, HNRNPD, SLC25A3, PA2G4, SLC25A6, YWHAZ, PCBP2, RPS14, AASS, DHX9, RPS3, XRCC6, CKAP4, H3-4, RPL23, GPI, KHSRP, H2AC1, TUBB4A, PGAM5, H2BC3, MPRIP, MYH11, ACTBL2, CCT6A, PPIB, PLOD3, MDH2, RPN1, SMC3, SEPTIN7, LRRFIP2, RPS9, RPL8, SNAI3, SF3A3, SMARCD3, PGAM1, PGK1, IGF2BP1, CORO1B, NOP2, FLII, SPTBN1, HNRNPU, HADHA, FLNA, SURF2, EPB41L1, XRN2, COPG1, COL6A1, AKR7A2, MYL6B, TUBB6, TJP2, FUS, TMOD3, HNRNPR, RPS18, SMARCA2, CRYBG2, EEF1G, EEF1D, CRYAB, SMARCA4, RPL28, GAPDH, DDX17, SRSF4, IQGAP1, SNRPB2, BRD7, DDX1, SMARCE1, EIF3B, HNRNPA3, ACTR2, MATR3, CAPZB, RPS5, TUFM, DHX15, RRBP1, RPL13, ENO1, PDIA6, HSPA9, CCT2, MAP4, CAPZA1, PABPC1, RAB10, NXN, SLC25A13, SF3A1, TMPO, LMX1B, RPSA, SURF6, ACLY, ALDOA, UQCRC2, TWF1, SEMG1, RPS16, HSPA1L, PIP, TUBA1B, TLN2, ID3, RPS6, MYH10, H2AC4, RPL7A, RRS1, PDS5A, ILF3, FLNC, ACTB, IMMT, NDUFA10, ATP6V0A1, SRRM2, HNRNPM, HSP90AB1, ANXA1, TUBB4B, YWHAB, H4C1, DPF2, LSAMP, EIF2S1, HNRNPF, PKM, H1-1, DBN1, SMARCD1, HSPD1, SPTAN1, GRXCR2, RPL4, RAN, COL18A1, PLEC, LONP1, HNRNPA1, RPS7, YWHAG, PCDHB1, IGF2BP3, LMX1A, EEF1A1, SLC25A1, CGN, CORO1A, RPL27A, MYL12A, NUP93, RPL22, TBR1, LMNB1, LDHA, PCNT, DLST, RPS24, YWHAE, TUBB

Column: NIHMS831183-supplement-4.xlsx-G401-SMARCC1_IP-Unnamed_6
Caption: in significantly more peptides corresponding to SWI/SNF subunits (Fig. 2c, Supplementary Fig 2f and **Supplementary Table 3**)
Genes (282): SEPTIN9, SLC25A13, EEF1A1, HSPA1L, RPS9, SMC3, TUBB4A, SERBP1, SERPINH1, VASP, SLC25A5, DDX3X, RANBP2, DDX21, HSPA9, PDIA3, PSPC1, ATP5F1B, ATP5F1C, AHNAK, ATAD3B, NES, FLNC, ACLY, HNRNPD, VDAC2, SMARCB1, IMMT, EIF4A1, RPL8, H1-1, EIF2S1, ILF3, TMEM68, KCTD21, CNTROB, LMX1B, WRNIP1, HNRNPA2B1, SMARCC1, GAPDH, RPS3, VIM, MYH9, NONO, SEPTIN7, TUBA1A, DDX3Y, ENO1, ALDH18A1, ZC3H13, MYH10, GFPT2, ATP5F1A, TPM1, MYH11, RPS7, GSN, ANXA6, ACTR3, TMOD3, LDB1, TUBA1B, UQCRC2, HNRNPCL3, SF3B3, SF3A2, RPL29, SLC25A1, SF3A1, SPTBN1, SMARCC2, PTBP1, EFTUD2, SMARCD2, TUBB6, RPL7, RRBP1, RPLP0, NUCLEOLIN, RPS8, LRRFIP2, PSMC6, PPIA, RPL18, ARID2, PHB2, NDUFA10, CORO1A, VDAC1, TUBB3, PHB1, CYB5R3, MYL6, ACTN4, PGK1, COL11A1, HSPA5, INA, SYNCRIP, PLEC, RPL4, RCSD1, CKAP4, EEF2, HNRNPU, LMX1A, PBRM1, KPNA2, NPM1, CCT4, ANXA2, KCTD1, TADA2B, PCBP1, BICRA, HNRNPR, N4BP2L2, HSPD1, SPTAN1, SLC25A12, CCT5, EEF1G, CFL1, IFT38, CGNL1, NUP210, NOP2, RPS6, COL1A1, BST2, SLC25A6, ROCK2, SMARCE1, ALDOA, TUBB4B, PIP, PSMC1, CORO1B, DPF2, LRPPRC, NSF, SSBP3, SMARCA2, SND1, HNRNPK, SRSF4, DDX5, HNRNPH1, RACK1, DDOST, SFPQ, MYL6B, RPL7A, HSP90AA1, MVP, MME, SMARCD3, FUS, RPL19, IGLL5, SF3A3, LYZ, SF3B1, FLOT2, SSBP4, UQCRC1, COL5A2, IQGAP1, GRXCR2, TUBB1, CAPZA1, ALPP, SNRPB2, DBN1, TJP1, RPN1, COLGALT1, TLN2, H2AC4, FARSA, ATAD3A, XRCC5, HSPA2, ARID1A, GABRA1, EIF2AK2, PGAM5, TUBB2A, HSPA8, ACTA2, RPL31, UCP2, PARP1, BRD7, FLII, HSD17B4, BCL7A, RPS14, HNRNPA3, CGN, RPL3, SLC25A3, LHX2, EEF1D, TUBB, HNRNPDL, ACTN1, CENPV, IGF2BP3, H3-4, SF3B2, HNRNPUL1, DDX17, ARID1B, SLC25A4, HSP90B1, SSBP2, PRPH, TCP1, HNRNPM, NUMA1, GPI, SSB, MATR3, CEP85, RPS10, PDIA6, ACTL6A, SARM1, HNRNPA1L2, HSP90AB1, DDX39B, IGF2BP1, FLNA, HNRNPF, ILF2, SEC24C, LMNB2, CNTLN, RPS2, BRD9, MAP4, DHX15, GCN1, TMPO, SAMM50, FLOT1, HNRNPA1, DES, RBBP4, EZR, CCT6A, VCP, PLOD3, SLC2A1, XRCC6, RAN, HSPB1, AKR7A2, OR52I1, RPS16, GFAP, RBMX, RPL14, PGAM1, UBA52, SMARCD1, CORO1C, SMARCA4, CAPZB, PKM, RPL11, LMNA, PABPC1, EIF3B, HNRNPC, ACTB, SURF6, FLNB, DLD, GEMIN5

Column: NIHMS831183-supplement-4.xlsx-G401-SMARCA4_IP-Unnamed_1
Caption: in significantly more peptides corresponding to SWI/SNF subunits (Fig. 2c, Supplementary Fig 2f and **Supplementary Table 3**)
Genes (388): HADHA, EIF2AK2, ALPP, PPL, HNRNPCL3, PCBP1, LMNB1, KPNA2, ATAD3B, YBX1, SERPINH1, ANXA2, ARCN1, TUBB4B, COL1A1, RPSA, EIF3B, SRSF3, PGAM5, SLC2A1, MPRIP, TUBB, ATAD3A, MCM7, PLEC, RRBP1, PA2G4, TOMM22, XRN2, EZR, RPL9, COL18A1, EIF5, HBB, VDAC1, HSPB1, PPIA, RPS10, RPL13, CFL2, RPL28, TIMM50, LMNA, HNRNPC, CORO1C, GSN, H2BC3, RPL3, RPL31, RBBP4, HCK, SLC25A5, EFTUD2, FSCN1, YWHAQ, AFG3L2, DDX17, GDI2, NCOA7, DDOST, RPL7A, CYB5R3, GIT1, PDHB, ACTN1, MSN, UQCRC2, FAM169A, RPS20, RPN2, NAP1L1, SURF6, CFL1, SPTBN1, ATP6V1B1, HSPA9, RAD50, MYL12A, DDX5, ARPC3, RPL29, TUBB6, TEX10, FLOT2, ALDOA, CCDC88A, SF3B1, RPS7, ATP6V1A, SERBP1, DES, RPL11, PABPC1, MRNIP, AIFM1, TJP1, RAN, HSP90AB1, PRPH, LMAN1, GJC1, TCP1, LIMA1, LRPPRC, PROCR, RPS13, CGNL1, PSMC6, RACK1, GPI, PTBP1, GPRC5A, FUS, TUBB4A, BICRA, MYH9, CUL7, ACTL6A, VCL, ERI1, MYOF, HNRNPDL, PARP1, RPL10A, EIF5B, FLNC, TJP2, FEN1, IMMT, SSR4, DLST, PLOD3, KIF7, ANXA6, SEPTIN7, VDAC3, ERLIN1, RPS15A, RPS8, SF3A3, CPSF7, LYN, TUBA1A, TKT, RPS9, COPB1, CCT4, RPL18, SRSF4, ATP6V0A1, HNRNPU, SMC3, SNAI3, CAPZA1, PSPC1, DNAJA1, CAND1, IGF2BP1, CHTF8, ETF1, FYN, LDHB, KHSRP, SMARCA2, RPL21, PDLIM7, SLC25A1, MYO1C, DLD, ACTB, FLOT1, SRP68, H1-1, RPL4, YWHAG, SLC25A3, HNRNPA1, HSPD1, PPP1CA, CHCHD3, IGF2BP3, MAP4, FARSA, MATR3, XRCC5, PDIA6, EPRS1, PHB2, VDAC2, ILF2, UBA1, VIM, LGALS1, EEF1A1, HNRNPH1, RPS16, COL11A1, EEF1D, G3BP2, MDH2, CDC5L, SLC25A6, EIF4A1, PCBP2, COPG1, SSBP1, USP20, DDX21, EEF2, HNRNPH2, SPTAN1, CCT6A, NUDT21, RPN1, ERLIN2, HSPA5, PGAM1, GJA1, DDX3X, TUBB1, LMNB2, CANX, TARDBP, LRRK1, HNRNPD, ANXA1, MDGA1, STOML2, PDS5A, RPL23, NUCLEOLIN, RBM14, MYL6B, CCT5, PPIB, RPS18, ATP5F1A, TUBA1B, PLOD1, GNAI3, YWHAZ, CYBRD1, ACLY, CKAP4, ATP5PO, RPL27A, TMPO, ZMIZ1, CGN, RAI14, PRPF6, ACAT1, SYNCRIP, RPL23A, DBN1, SFXN1, RPS3, SHMT2, ATP2A1, HNRNPA1L2, GNB1, ALDOC, SF1, UQCRC1, CCT8, GNAI2, SND1, SLC25A13, XRCC6, HSPA2, IQGAP1, RPS23, CCT3, RPL12, RPL7, TUBB3, TMOD3, SEPTIN9, CCDC170, COLGALT1, ELAVL1, KPNB1, CORO1B, FUBP1, PHB1, TUBB2A, IGLL5, GAPDH, SLC25A4, YWHAB, EWSR1, RPS14, MYH10, MYO18A, HNRNPAB, HNRNPUL1, PDIA3, HADHB, ENO1, ARHGEF7, RPS2, CAD, TOMM40, VCP, HSPA8, MYL6, INA, ARPC4, NUMA1, MME, HSPA1L, FLII, RPL27, SRRM2, NES, NPM1, COL2A1, SRSF2, AP2B1, RBMX, RPLP1, RPL8, ACTA2, DHX15, HNRNPA3, PRDX2, HNRNPA2B1, COL5A2, SETD9, BST2, SNRPE, RPLP0, UBA52, NONO, EFR3A, ACTRT1, SSB, CAPZB, CCT2, RPS6, PKM, SFPQ, HNRNPM, TFRC, HNRNPK, SMARCC1, LRRFIP2, SLC25A12, RUVBL1, FLNB, SF3B2, RPL19, DDX3Y, MYH11, RTCB, MTHFD1, GCN1, CALR, HSP90B1, RPS24, EEF1G, DDX39B, CD177, FLNA, CRYAB, DHX9, ACTN4, RPL22, RPS11, TPM1, SMARCD1, MTDH, ARF1, CPSF6, HYOU1, SMARCA4, HSP90AA1, NDUFA10, ATP5F1B, PGK1, H2AC4, ILF3, LDHA, PAWR, ATP5F1C, RPL14, RBM39, RPS29

Column: NIHMS831183-supplement-4.xlsx-G401-SMARCA4_IP-Unnamed_6
Caption: in significantly more peptides corresponding to SWI/SNF subunits (Fig. 2c, Supplementary Fig 2f and **Supplementary Table 3**)
Genes (344): BCL7A, SAMM50, RPS23, RPL9, RPS3A, PABPC1, ARHGEF7, LGALS1, RPL7, ELAVL1, YWHAG, DLD, UBA52, IGF2BP1, DDX3Y, ANXA1, CGNL1, TOR1AIP1, PHB2, SLC25A12, FAM169A, COLGALT1, FUS, CPSF6, RPS18, MECR, RPS16, ATP5F1C, DNMT1, HSPA1L, EEF2, RPS2, NUCLEOLIN, PDS5A, RPL27A, EZR, YWHAZ, PBRM1, SMC3, ATP5F1B, FARSA, TUBB1, SFPQ, H2AC4, SMARCD2, ACTBL2, TPM3, GOLGA8K, AFG3L2, EIF3B, CCT6A, BST2, VAPB, RACK1, LMNA, VDAC1, CRYAB, VDAC2, PSPC1, TPM2, FLOT1, HSPA8, SERPINH1, MYH9, VASP, HNRNPA2B1, RPS7, DES, TUBB4A, MYOF, ACTL6A, RPS6, HNRNPM, TUBA1A, GJA1, RPL28, BICRA, MYBBP1A, IGF2BP3, HSP90AA1, ATAD3B, ATP5F1A, NONO, XRCC6, COL11A1, FLNA, UQCRC1, ERLIN1, COL1A1, MYH11, RPL10A, FLOT2, CORO1B, ARPC4, SND1, RPL22, GSN, DDX17, VIM, SRSF1, CHTF8, RBM14, LRPPRC, XRCC5, HSPA5, SYNCRIP, SEPTIN7, RPL23A, H2BC3, FSCN1, TUBB, HSP90B1, ERLIN2, TUBA1B, SF3B2, HCK, UQCRC2, RPL38, PCBP2, SEPTIN9, HADHB, TUBB2A, HNRNPC, IGLL5, EPRS1, DHX9, EEF1A1, RPS14, ARID1A, PRPF6, RPN2, RPSA, CACNA1D, MVP, RPL12, FLNB, SHMT2, ARPC3, GPATCH4, DDOST, ACTN4, RPL29, TTN, EIF4A1, HBB, SLC2A1, MAP4, GNB1, GIT1, MME, ACTR3, PHB1, ARID2, MYL6, RPL27, H1-1, HPF1, SMARCD1, YBX1, CYBRD1, RPS10, HSPA2, YWHAB, DDX3X, RPS9, RPL14, RPL4, SMARCA4, LDHB, RPL11, DDX39B, HNRNPAB, VCP, CCT3, LRRFIP2, SPTBN1, TMPO, DPF2, SLC25A13, RPL19, RPL31, PTBP1, SLC25A1, KHSRP, EFHD2, SF3B3, SFXN1, TPM1, CAPZB, HNRNPCL3, CKAP4, ALPP, CHCHD3, CCT8, SLC25A4, RAI14, IMMT, DNAJC13, HNRNPD, SMARCB1, COL11A2, ACTN1, CFL2, DBN1, ZC3H13, CUL7, KPNA2, ARID1B, ENO1, H3-4, TUBB3, HNRNPA1L2, TUBB6, EEF1G, LSAMP, SURF6, HSPB1, CCT4, PKM, SNRPE, HNRNPU, SLC25A5, H2AC1, PGAM5, SMARCA2, PPIB, HNRNPH1, SSR4, AGK, HSPA9, RPL3, DUOX1, CCNI, CFL1, RPL24, IQGAP1, RPS3, PRKDC, PLOD3, INA, SF3B1, MPRIP, LARP4, SRSF3, HNRNPA1, SERBP1, TJP1, CD177, HNRNPDL, PMPCB, RPS8, RRBP1, ACTA2, ANXA2, RPS13, RPL8, TMOD3, PDLIM7, RPS15A, PCBP1, RAP1A, GDI2, RAB10, SF1, DDX1, H1-5, MYL6B, GCN1, SLC25A6, MICALL2, ACTB, EHD4, RPS24, HSP90AB1, MYL12A, ZNF837, GPRC5A, TUBB4B, MATR3, PARP1, PLEC, GNAI2, NOP58, LYZ, MYH10, ILF2, SMARCC1, DHX15, DDX5, RAN, PGAM1, RPN1, PDIA3, CORO1C, EEF1D, HNRNPK, COPG1, EWSR1, NPM1, DCPS, HSPD1, EIF2S1, COL5A2, EIF2S3B, PPIA, CCT5, ESRRA, RPL26L1, H4C1, RPL7A, GAPDH, HADHA, SEPTIN11, SMARCC2, RBMX, FLII, DOCK10, HNRNPA3, CENPV, CAPZA1, FLNC, ZMIZ1, ANXA6, SPTAN1, ATAD3A, RPL18, RPS4X, ALDH18A1, RPLP0, EIF2AK2, RPL15, GNAI3, ILF3, PGK1, GPRASP3, PRPH, STOML2, RPL13A, LMO3, TUBA1C, LIMA1, SMARCD3, SMARCE1, ALDOA

Column: NIHMS831183-supplement-4.xlsx-BT16-SMARCC1_IP-Unnamed_1
Caption: in significantly more peptides corresponding to SWI/SNF subunits (Fig. 2c, Supplementary Fig 2f and **Supplementary Table 3**)
Genes (1315): LARP4, CCT3, DDB1, P3H4, PITRM1, SPTAN1, NFIA, MTREX, USP39, PON2, ZMYM4, SRCAP, RPSA, DDX27, MYO1E, POM121, BMI1, ZNF254, ILF3, EPB41L2, ALYREF, SYMPK, HSPE1, WEE1, SLIT2, RSL24D1, EP400, TUBB1, TRA2B, SNRPD2, RPS7, UTP14A, ARGLU1, SFSWAP, ZNF672, UBA1, KCTD1, GNAI1, ATXN2, EGR1, RPL23A, DDX54, C1orf35, MRPS11, PPP2R2A, NUP160, MYH10, WDR75, MRPS27, CWC22, CENPV, TCOF1, SMARCE1, SART3, MDH2, RBM34, ZBTB26, BYSL, PGD, SCAF8, RBMXL1, XPO1, WDR36, ARID1A, FBXO11, CSNK1A1L, MDN1, CEBPB, TAF4B, KIF5A, VIRMA, KCTD18, TAOK1, SNRPB, ILF2, DST, HNRNPU, ATP1B3, TFIP11, RPL18A, SET, RTRAF, INTS4, DECR1, POLR1A, CAPRIN1, TSLIG3B, GRWD1, SF1, TUBB3, HNRNPM, ATP5F1B, PWP1, MYL12A, PRMT5, PEBP4, PRKDC, AURKB, RB1, KIF23, NMNAT1, NUP155, SUPV3L1, ULBP2, THOC2, MPHOSPH8, CTNNB1, PPAN, RBM10, RRP15, VTN, RRP1, ADAR, H2BC1, HBB, ZNF8, PABPC4, TOMM40, TJP1, SEC61A1, CBX4, NCAPG2, KIF4A, BAZ1B, RPS19, GNAI3, PCID2, FN1, TLN1, TRIP12, GJA1, SLC25A13, RPS26, POLR2C, U2SURP, EIF3A, GTF2I, CCNK, RPL3, LETM1, MYH11, ANXA4, ANXA1, ALDH18A1, FGF2, LYAR, YLPM1, NACA, ANKRD11, UTP18, TUFM, RAE1, MGMT, VPS35, XRCC5, SMC1A, URB2, CHD9, FYTTD1, NKRF, GART, CHLSN, XAB2, CHD4, EIF5B, SUPT5H, SMCHD1, USP48, WDR46, SRSF1, MKI67, NQO1, CFL1, RAB7A, MTHFD1, LENG8, RPS23, SNRPA1, RPL32, CLIC1, SUB1, DDX24, SRSF9, SRRM2, YWHAG, SMARCA2, RRP9, EHMT2, H2AZ2, PTBP2, PSPC1, TRA2A, AZGP1, RPL31, SIPA1L3, NFAT5, HNRNPLL, FLOT2, SMR3B, BCL7C, DDX56, RPL29, PSMD2, THRAP3, POF1B, DNAJA3, FCF1, NDUFV1, EIF2S3B, MTA2, BST2, DDX5, TIMM50, AHNAK, CANX, CD2BP2, LAMC1, NELFB, MSH2, TUBB, AP2A1, NOL11, ELAVL1, RPL11, MSI1, CHERP, EPDR1, NUSAP1, RPA3, ACSL3, BRIX1, PPIB, LGALS1, BEND3, RPN1, NOC4L, SMARCA4, RBM12B, VIM, TOP2A, EXOSC6, SF3B1, EIF2S2, FBL, SCRIB, MDC1, SON, SLC25A11, RPP30, THOC1, KPNA1, RPL18, PUF60, SCAF4, RBM28, CKAP4, USP7, CYB5B, SYNCRIP, ZFR, MCM4, PSMB3, PCK2, AGRN, NONO, FLNB, GPI, MX1, FASN, OTX1, DMKN, RPS10, PCNA, SRP9, FLII, FLNA, KMT2A, NUP98, TUBA8, H3-4, TUBA1B, HNRNPC, SF3A2, KPNA4, SRSF11, KHSRP, AFG3L2, MARK1, PPP1CC, STRIP1, SRSF7, ATM, BTN1A1, ITGA6, TUBB2A, PRPF6, STT3A, ANP32B, CCT8, CPSF7, RBM19, INTS8, KDM5A, ATP5F1A, CDSN, QKI, HCN3, TMPO, KRR1, GDI2, ABCF1, CHD7, BANF1, SKP1, DDX10, DIS3, SPEN, RAD50, PRPF19, LAMA5, VARS1, HSPA9, SMARCA5, S100A14, PRSS3, DHX57, G3BP2, RFC2, HSD17B4, BCL7A, UTRN, TUBB4A, MSH6, MCM3, YWHAQ, HSPA1L, LPL, P4HA1, CBX8, SND1, AHCTF1, GTPBP4, SNTB2, ACTL6A, RPL22, TP53BP1, GTF3C2, CBX3, TUBA1A, M1AP, KPLCE, TCERG1, SRRT, C19orf47, HSPA4, PA2G4, SUSD2, TRIM7, AP2B1, SAMM50, RRP12, RPN2, DOCK7, LMNB1, RBM25, RPL28, TOP1MT, RPL23, DIDO1, PDIA4, KPNA3, NSUN2, GTF2IRD2, NUP43, ISOC1, TESK2, PRPF4, AATF, CCDC137, KPNA2, LIG3, H2AC21, TRIM21, GOT2, XPC, RBM22, RTN4, NOP56, SEPTIN9, MBD2, MSH3, NES, LDB1, MCM5, SREK1, ZCCHC8, LRP1, EPHA2, RAD23B, PPP1R12A, ATP2A2, LRRC40, RPL12, IMP4, KHDRBS1, SSRP1, CUL1, PES1, CPSF3, HMGB1, RECQL, UBR4, HSPD1, TFRC, XRCC6, NSD1, GFAP, HSPA8, BCLAF1, XDH, C1orf174, PSRC1, NUP42, EIF5, RPS8, ATP5PD, CD44, DCAF7, KAZN, HNRNPK, RPS16, CSE1L, RPS28, RPLP1, DDX21, RPL36A, DHX9, RBM39, DNAJA2, CKAP2L, RPL30, HSPA5, PHB2, FUBP1, CIT, NUDT21, ESYT1, UGGT1, IMMT, AP1B1, PTBP1, EIF3D, RFC1, FUBP3, BRD9, EPPK1, NUP214, PRPH, H1-1, ZC3H4, POM121C, LRPPRC, YBX1, SEC23A, RPL27, RBM26, RBM33, HDAC1, ACTN4, ANXA6, RPRD2, SUPT16H, CHAF1A, TOX4, MTDH, CTBP2, RPL6, MRPS28, TBR1, PBRM1, SNU13, GPRIN3, RING1, DNAJB1, RPL36, NAT10, SMC6, ABCC1, RTCB, RPL27A, API5, PRSS1, CAD, ASCC3, STOML2, HKDC1, SLC3A2, RPS2, GTF3C4, DHX37, SMARCC1, PLRG1, NUP210, ATP2A1, CHD6, ZNF207, COL18A1, KPNA6, NIFK, DDX1, NCBP1, URB1, RPL35A, LZTS2, RRP7A, SRSF6, HDGFL2, HNRNPL, H4C1, DYNC1H1, SMC3, HSPA6, BOP1, TPR, RCN2, SF3B2, NOLC1, WRN, CHD1L, SPTB, RPLP2, PRDX1, LZTS1, WDR27, HNRNPD, DDX42, ACAT1, PLD3, GLE1, NOC3L, TRIM28, ZFHX2, ASPDH, KPNA5, GNB1, RCOR1, B4GALT5, SYPL1, KTN1, RPL19, LAS1L, RBM17, POLR2A, FGF16, RPS6, MYO5A, CLTC, CEP170, RPL37A, YBX3, MTA1, CDK12, ZFC3H1, PGRMC1, VDAC1, CHAF1B, H2AC1, ACTA2, YY1, NCSTN, WDR25, HSP90B1, APOBEC3B, CHD8, THOC6, CDK11A, SMC4, UQCRC2, TUBB6, MRPL14, PLOD3, ASIC5, LMO7, TCP1, P3H3, TPI1, NUCLEOLIN, NDUFA10, WRAP73, WDR82, SF3B3, FLOT1, INTS3, TUBB4B, SSB, HSPA2, MPG, SEC23B, SF3A1, MCM7, TENT4B, MRPL1, TARS1, NDUFS3, TEFM, NHP2, LDHB, KIF2A, PUM3, HNRNPF, LRRC1, LYZ, POLR2B, HNRNPCL1, MYO6, ANXA11, GAR1, PCBP1, AQR, SHMT1, PSMB4, ZNF687, MYO18A, ETFA, SEC24A, LRRC59, HDAC2, PSMC1, CIRBP, DHCR7, RBFOX1, ARID4B, IGF2BP3, PYCR1, NUP93, DHX16, BRD3, RAB10, RAB14, UBAP2L, ADD1, TRIM27, PHB1, ERP29, SRSF5, SUPT6H, RPS9, HDGF, SSBP3, NOL10, SS18, APEX1, SLC25A1, RPL8, EIF4A1, SLC4A7, SRP14, TRIOBP, SS18L1, RPF2, HIVEP3, CSNK2A1, CBX5, DNAJC13, RBM14, PLPP1, KCTD21, CDC42, RPA1, TAF3, RPS3A, RBM15B, RPL24, WDR3, ZMYND8, RPL13, EXOSC2, GGH, LTF, CCT7, C1QBP, BICRAL, NUP205, DDX17, DDX50, BICRA, THAP11, CAPZA1, ANXA2, TBL3, FHIP1A, SF3A3, GNG12, PLA2G6, HP1BP3, TXNDC5, SMC5, PNKP, AGAP3, H2AC4, PABPC1, ARHGEF2, ANP32A, CTSA, AHNAK2, RCC1, VCL, RAI1, PRRX1, SF3B4, PHAX, RAD21, WDR43, HNRNPUL2, NFIC, HNRNPDL, WIZ, NOL6, BAZ1A, SNRNP200, EZR, MYOF, CTCFL, SLC25A6, NPEPPS, ME2, SLC25A4, BUB3, SRSF10, VPS8, MACROH2A1, MCM6, CPNE2, CASZ1, MRPL38, HMGA1, ACO2, FEN1, MYH14, CALR, IPO5, TAF4, PRDX3, ZC3H3, MACF1, MCM2, NIPBL, XRCC1, TCEA1, SMARCC2, KRI1, OGT, HMG20A, RCC2, RPS17, CSTF3, SBSN, DHX38, TWNK, MYEF2, SSR1, WTAP, EHMT1, CPT1A, PTPRJ, ATF1, MRPL39, PRPF8, TMEM109, ARF1, NOP2, DAP3, SEPTIN7, RPL7A, SSBP4, RBBP6, LHX2, ACACA, GCN1, TSR1, LMX1A, HNRNPA3, BZW1, PRMT1, PURA, TAF6, CTNNBL1, DBN1, ARID2, GLYR1, TOR1AIP1, TRPM2, RAB33B, BMS1, PLAC9, PRDX2, PHF14, CYFIP1, CSNK1D, NXN, ACTB, BBC3, PRPF38B, RPUSD3, RPS4X, RANBP2, SAFB, MAP4, UTP20, ZC3HAV1, SUN2, PIK3C2A, PWP2, SPOUT1, CACYBP, CCDC47, BRPF3, TRMT1L, TOMM70, SMARCD3, NDUFS1, GAPDH, EEF1B2, CTNND1, TCF20, PCBP2, GNAI2, ZC3H15, HSP90AA1, NUP133, EXOSC10, EXOSC5, TJP2, SLIT1, MYBBP1A, DNMT1, SSBP2, HEATR1, CEBPZ, TPM2, SLC25A3, EIF4A3, TMT1A, PARP1, CAT, DDX39A, PSIP1, GNL3, RBM15, HNRNPH3, PPIL2, WDR12, LTBP4, VDAC3, HEXB, BPTF, SRSF2, SRSF4, RPS25, FGD4, FARSB, RPL14, MRPS34, FIP1L1, PARP14, EEF2, PRPF40A, HCFC1, GANAB, UBA52, ALDH3A2, NARS1, SERPINH1, NPM1, CSTF2, SLC2A14, ATAD3A, ATP2B1, MYH9, AIFM1, RPS24, MAK16, HMGB2, SAFB2, DNAJB11, SURF6, EEF1A1, SMC2, PSMA2, DHX36, RPL36AL, ALDOA, HSPB1, YWHAE, EXOSC9, RAB5A, CPSF2, CDH2, ZNF217, PLEC, PRP4K, ZNF768, MFN1, RALY, RPS19BP1, BLMH, NOP58, DDOST, SRSF3, PLEKHA7, INTS1, CHTOP, RPL10A, IMP3, GTF3C1, PRDX6, GSN, SYNE1, PGK1, CPSF6, LAMP1, RPL15, TIA1, AP3B1, TMEM43, P3H1, SARNP, EIF6, SMARCD2, POLE, RPL17, EFTUD2, RPLP0, SRRM1, RBM5, SHMT2, NCOA5, PDLIM7, KIF5B, MRPL32, HSD17B10, RCL1, SPTBN1, PDCD11, LAMB2, MOGS, NUP153, RRBP1, LGALS3BP, U2AF1, DKC1, SSBP1, CKB, MECP2, PSMB5, EEF1D, UTP6, PTCD3, DLST, H1-5, ACTN1, PGAM5, ANXA7, CEMIP2, ENO1, SFXN1, SSR4, S100A10, POLR1C, WDR33, ECH1, NXF1, AHCY, BRD7, NUMA1, DDX46, SART1, NUP35, PHF6, FTSJ3, HNRNPH1, SNRPB2, CYCS, VCP, FDXR, ITGB1, INA, SEC24C, SACK1H, MYO1C, LMNB2, RPS3, TXN, CAND1, RBBP4, SMARCA1, GPC1, BSG, RNF40, DDX47, SNRPD3, ZSCAN21, ABCC4, CUL4A, G3BP1, PSMC3, ACIN1, MTHFD1L, KIF18B, EXOSC8, RRP8, NGDN, MUC1, LUC7L2, EMG1, ACTR5, VRK1, PPP1CA, MATR3, CPSF1, STAG2, PPP1R10, RSBN1L, RPL21, RCBTB1, ZNF326, NNT, TANC1, KLHL12, NCBP2, UHRF1, TMA16, TOMM22, CGN, RFC4, TOP2B, NCKAP1, CBX6, CKAP5, MRPS35, SFPQ, MRTO4, SLC25A5, COPB2, ACOX1, BRD1, ZC3H11A, TRRAP, BAG2, NIP7, BRD4, AFF4, RPRD1B, RBM8A, EWSR1, ZNF638, CCAR2, DDX23, CABIN1, RRS1, MYL6, RPL10, HNRNPAB, H1-2, GTF3C3, PPP1CB, FBN2, SUGP2, RUVBL1, SNRNP40, GSTP1, DDX3X, MACROH2A2, CHD3, POLDIP3, CCT2, DDX51, TKT, YWHAZ, RBBP5, ANAPC1, DES, ANK2, HYOU1, HNRNPUL1, POT1, CTNNA1, YTHDC2, HNRNPA1, HDAC4, KDM1A, FBN1, GNAS, KLHL7, LMNA, H1-0, EBNA1BP2, BUD23, KPNB1, SERBP1, SLC25A10, PSMA8, ATP1A1, HNRNPH2, RAB1A, FKBP10, WDR5, DNAJC10, NSA2, ZC3H13, HNRNPA0, RBM6, PLEKHA4, EXOSC3, RAN, SRBD1, SIN3A, CDC40, HNRNPR, MCM3AP, NOM1, PDIA3, SMARCAD1, H2BC3, RSL1D1, LARP7, JCHAIN, RSF1, HSPG2, FABP3, ATP5F1C, FUS, PRDM2, CORO1C, NUP88, SLC4A1AP, UTP4, HNRNPA2B1, EIF5A, PCMT1, RPS18, PSMB6, MRPS31, EXOSC7, NUP85, HSP90AB1, LDHA, BTAF1, HDLBP, MTHFD2, TNPO3, TFAP2D, SYNE2, SIPA1L1, XPO5, LARS1, NOC2L, SRPK1, IQGAP1, POLR1B, PAK1IP1, RUVBL2, SMNDC1, TRAP1, RPL5, CNTN1, BCCIP, CCT4, EIF4G1, BCAS2, CMAS, MPHOSPH10, ITGAV, KIFC1, MED23, EMD, SMARCD1, SUN1, H1-10, KDM2A, CLASP1, RGPD3, U2AF2, ALKBH5, RPL26L1, DAZAP1, SMU1, RPS27L, IGLL5, DNAJB6, TOP1, RFC5, IGF2R, PDIA6, ESYT2, UTP15, CELSR1, RBMX, NUP107, PPIA, TMOD3, EIF2S1, MYL6B, DHX8, ARPC1B, FNBP4, PDS5A, ERH, PHC2, HNRNPA1L2, NUCKS1, PAXBP1, LUC7L3, PIP, TENM2, WAPL, NCAPG, UBTF, MSI2, RSBN1, DDX39B, CD276, ANXA5, RPL13A, RPS29, ZNF592, RPS13, EFCAB8, GDI1, YARS2, HADHA, XRN2, MOV10, DNTTIP2, GLB1, RPL7, LONP1, IPO7, RPS14, RPL9, ASH2L, HK1, MIDEAS, SNRPD1, NSD3, RNF2, CDK13, CS, MT-CO2, SLTM, HSPA1A, PRRC2A, ALDH1B1, FAU, SNRPE, CCAR1, PRDX4, RIF1, INS, PAFAH1B2, CDC5L, ZNF512B, NFIB, P4HB, RNF20, DHX40, INO80D, TEX10, RPL38, XPNPEP3, CBX1, ITPR3, PFN1, DLD, RRP1B, DYSF, PELP1, RAB35, SIN3B, POP1, NFRKB, PRORP, PLEKHG4, VDAC2, GATAD2A, UPF1, ATR, DEK, RANGAP1, GTSE1, EEF1G, NUP50, RPL4, UQCRC1, YWHAB, PLOD1, VASP, CHAD, DHX30, ZNF419, PHF3, CPNE1, MIOS, MANF, LMO4, PRPF31, RACK1, DDX18, DDX3Y, ALPL, PSMC6, NFX1, PKM, DHX15, DDB2
